Paper: PMC10807170 (part 4 of 11)
Gene lists read by software from the paper's tables and supplementary files (Rummagene). Names were converted to human gene symbols, whatever the organism studied; row order is not kept.

Column: 12864_2024_10013_MOESM2_ESM.xlsx-Endocrine_Islet_Integrated-Unnamed_64
Genes (2026): CEP290, SCGB2A1, FAU, ZC2HC1A, RUFY2, SPOCK2, CAMK1D, MAGI1, ARHGEF12, KIF5A, MSI2, MT2A, PHPT1, OSBPL6, ACAP3, EIF4A1, SYN1, FDFT1, TMEM37, SESTD1, EDN3, ZNF609, REG1B, NDST1, MOCS2, DHRS7, PGAP1, PTPRR, INTS1, NBPF1, KANSL1, RAB13, NCAM1, LRCH3, TNPO2, SEC11A, FRMD4A, NBEA, SMARCC2, DERL1, INPP5F, ADCYAP1, SPTBN1, TTC39C, ARHGAP21, TMEM258, MT1X, TCEAL7, KIF3C, PBXIP1, RRBP1, CNPY2, SMIM13, CCDC88A, PDZK1, FABP3, CARM1, GUCY1A2, TMOD1, DSCAM, RAP1B, TRIM8, VCP, CBX5, FNBP1, ATMIN, CELF5, TMEM208, RAB3A, CEL, IER3, PANK3, KIAA0408, CALM2, ALDOA, RPS17, CHRNA3, SIVA1, RNF130, ARHGDIA, HACD3, MAP7, KIF1B, KCNH6, NOL4, RAB7A, BEND5, JTB, RAB6A, RPS28, SETBP1, YIPF2, SMCO4, ISCU, DYNC1H1, RAB6B, PALM, ACAT2, GRSF1, HMGCS1, PCGF2, STRBP, CCDC47, PTPN9, GNAO1, THRAP3, DNAAF9, ADK, GAD2, C12orf75, TNIK, APRT, CDK13, SARAF, XKR4, VEZT, ATRAID, ITSN2, PRPH, KHDRBS1, NMNAT2, C2CD4B, CDC50A, SYN2, PSAP, VPS13C, NDUFA7, YPEL1, LYSMD2, ROCK2, MGAT5, PHF14, PDZD2, STMN1, EEF1A2, ZNF532, RBFOX1, RBM39, METTL5, SERF2, ASPH, MEF2A, NDRG4, ATP5MG, CHST9, CYTH1, CAPN1, CMTM6, MAP6, GNAS, PTPRK, PCSK2, PCM1, ARHGAP26, RAB8B, SENP7, OXR1, NSD3, TAGLN3, REXO2, C22orf42, GSTO1, EEIG1, TMEM59, LUZP2, SOS2, SLC17A6, TIA1, TTC39A, TCAF1, RPA3, RPS26, RPL12, ZRANB2, RAB18, LINGO2, PIGT, PPFIBP1, TMEM245, CREBBP, HTATIP2, FAXC, MMP16, SPTAN1, HOPX, CSNK1E, GPR27, CADM1, CACNA1A, RPL35, RBM15B, MCUB, CLASP1, DPYD, R3HDM2, RPS25, RAB30, HIC2, SMG6, EHBP1, PDE3B, DBI, TENM4, SLCO3A1, SKI, ARHGDIG, OAZ1, YWHAZ, EMC10, DNER, LGR4, DCX, GPR137C, PBRM1, SMAD1, ANKS1B, RPL5, C2CD4A, GCG, ST6GALNAC5, SELENOM, CPE, STAU2, IGF2BP2, SPOCK1, PCBP2, SLC9A6, SNRNP200, HIPK2, FAM131B, ACVR1C, RAMP1, MSN, DPP7, TUBB, LONRF2, DCTN1, ABI2, KMT2A, FRY, KIDINS220, TBX3, DNM1L, ATP5MC3, LMAN1, RRP36, CMTM3, ACTR3, RPL18A, RPL13, NFATC2IP, MEX3D, FHOD3, ROBO1, RAB26, SAMD12, NOP56, CTXN1, RPLP0, CRABP1, TEAD1, KRT18, EPHB2, PSME2, ITM2B, NUP160, SYT5, ATP8A2, XPR1, DIXDC1, RAD21, FGD4, EXOC4, SRCIN1, SMARCC1, HNRNPR, TTC3, MED13, CNTN5, ZEB1, SLC1A4, COX17, GPR173, QSER1, MEIS2, ITGB8, CST3, NEMF, CAMK1, NCS1, SLC8A1, ODF2L, RALYL, CDK2AP1, RAF1, USP9Y, VPS41, MAP2, IRS2, LRRC58, SPAST, RPL7L1, L1CAM, RPS29, PKIA, BTBD17, FCGRT, FAM174B, MPHOSPH10, LRRN3, MTSS1, CERS6, TOMM7, SYNE1, BCL7C, DCLK1, BOLA3, PAPSS2, ABCA3, SLC30A8, SLC29A1, EPB41, SNU13, SIRT1, VWA5B2, LRP12, FXYD2, CYSTM1, FBXO11, TCF12, SLBP, RIMS3, PDXDC1, REEP2, MAPK10, CNOT2, WFS1, FAM168A, ZNF711, RAPH1, ATP5PD, RPS18, GDAP1L1, TOM1L1, ELL2, EPN2, STC1, EEF1G, ARL1, TRIB2, CDKN1A, ZMYM5, ACAP2, CYTH2, CKB, RAB11FIP4, EIF3A, TMPO, ECH1, BTBD10, RET, KDM5B, IFI27L2, HSD17B14, CAMSAP2, RASD1, CCND1, RPLP1, RNASEK, RPS23, SSR4, MAZ, CD24, NUCB1, ZNF445, MKLN1, SYNE2, PRSS23, RALGAPA1, CTTNBP2NL, PRMT2, FOS, TMSB10, TSPAN17, KIAA0930, RPH3AL, ANKRD11, SKIC3, TP53I11, CMTM8, ELAVL3, IMMP1L, GPX1, MPHOSPH8, SOD1, RCN1, PCBP3, RBFOX2, UBE2N, ATRX, MAFB, MEIS3, CDKN2D, FSCN1, TTLL7, SPAG9, CNOT6L, HINT1, SHANK2, HADH, RPL21, PLCL1, FLNA, LRP1, SVIP, UBE4B, ZBTB41, PDLIM4, GPHN, ATCAY, DNM1, NCBP2, TOMM6, DUSP18, CNTNAP2, TENT5C, ABHD12, MINDY2, NPW, DMD, HNRNPDL, SMPD1, COA8, MAP4, FTL, HEPACAM2, PCBP4, PAK3, CPNE3, PROC, TNRC6B, OGDH, MTHFD2, ARK2C, RPL11, VAMP2, RPL27A, COL27A1, VAPB, PNN, SECISBP2L, TIMP2, PRKAR1B, PPP1R12B, KLF13, BRSK2, PDCD6, YWHAG, JUP, TUG1, KSR2, B4GALNT4, CLIP3, EML6, TBC1D9, SREBF1, TMEM160, ULK2, PCSK7, TPD52, B4GALT5, SYNGR3, NAV2, SSR3, DOCK7, RAB2B, MAPRE3, PSMD1, SLC7A2, DOCK4, RBP4, ASB9, NXN, TAOK1, NAP1L3, ELP4, RAPGEF1, NOVA2, MEIS1, LRRFIP1, FGF13, PDGFA, CIROZ, EIF4G2, PTPN12, CELF4, HSP90B1, SGCB, NDUFB2, SVBP, CRH, TMOD2, PLAC8, ZNRF1, CHCHD2, MCRIP2, NAPB, DPP4, RPL26, CEP97, DLL3, RRAGD, TMA7, RPL19, LDLRAD3, XKR6, FXR1, SLC71A1, RPS2, ZDHHC9, PRPF8, DLK1, ZNF90, ST3GAL2, CHN1, TMED3, TCF4, VGF, NELL2, GOLGA3, SOCS6, MPRIP, H1-2, FUT8, SRSF11, CLASP2, KAZN, GGPS1, ARL8A, USP22, CACNA2D1, SMAD9, IGSF21, PSIP1, LINGO1, MCAM, FXYD3, YBX1, NLGN4X, RAPGEF6, CCDC167, TNRC18, BTG3, HLA-B, DENND5A, TMEM169, CERS5, IDH1, LCOR, RBM28, TMEM60, SNX6, AFAP1, CASD1, SNAP91, SPINT1, PRKCE, STMN4, DAAM1, CACNB2, RB1, FAM161A, SGTA, RNF5, TMEM179B, CHODL, RPL41, GSK3B, SNAPC3, CLCN3, KIF2A, TM4SF4, NSG1, MOB1B, HSPB1, ARFIP1, C15orf61, COX20, KTN1, ATP6V1A, ERLN, PSMB1, ANXA7, IAPP, RPL7, TRIM2, HS3ST1, MRPL23, TMEM176A, RHOB, MAP3K2, ADGRL3, SURF1, KCNQ2, RGL3, GNB1, PLPPR5, RHOC, CTBS, P4HA2, ACOT7, LAGE3, SYPL1, CD9, RAB10, MYT1L, MSS51, RCN2, FSTL5, CHD3, TECR, NOS1, STX1A, CD81, ZNF704, APC, PTPRT, CCSER1, CISD3, CCDC171, MRPL17, TUBB2A, PIAS1, PDX1, PBX1, RBPJ, UNC5D, ABR, STMN2, ZNF608, FXYD6, ACER3, TUBB4B, GIPR, PLXNA3, ANKIB1, VGLL4, RTF1, BCAM, ERLEC1, FZD3, FNIP1, SEC13, H2AJ, ARX, GABRB3, TSHZ1, GOLGB1, POU2F1, TSC22D1, KCTD1, IPO9, MAN1A1, MIB1, TRIOBP, TBC1D16, GPC6, RPL34, GLB1, GAP43, GDI1, RPLP2, RUSC1, SST, PDLIM5, MAP1B, LOC728392, PRPS1, ANXA6, UBE2H, KCTD16, NMB, ANKRD36C, PSME1, VAMP3, KIF12, ZFHX3, JARID2, VPS35, CPEB3, FOXP4, CACNA1B, RPS27, RPL30, MGAT4C, MARCHF6, BASP1, CLDN7, RAP1GDS1, TXNDC12, HMGCL, PTP4A3, ADNP, MTCL2, DLGAP4, TLE3, NDUFA1, MEX3A, FJX1, AGPS, KDM6B, RPL3, SOBP, MRPL19, GCLM, AP2A2, F10, ATP6AP2, CD47, RAD54L2, RPS3, NCKAP5, CNBP, MRPL40, RTN3, ATP11A, PLAGL1, CRMP1, ARPP21, EIF2S3, DBN1, GNPTAB, FAAP20, KLC1, MACROH2A2, PAFAH1B2, HNRNPD, ROMO1, ZMIZ1, TANC2, FABP5, BNC2, FAM174C, MYCBP2, CPSF6, TTL, CD59, SELENOK, CDK5R1, ANK2, BUD23, SNRPG, JAKMIP2, CAMTA1, USP9X, KATNAL1, PRR13, ATP5F1C, SLC38A2, COX7A1, HNRNPK, BLVRB, RPL29, TMEM141, CEP41, PDE5A, FAM228B, SMAD2, CACNB3, SNAP25, PEMT, CALU, TSPYL2, ABLIM1, ARL2, MMD, CADM3, SUN1, DHRS2, IRF2BPL, PCMT1, WNK2, MLLT11, MKKS, HOOK1, SMYD3, JUNB, CHGA, SUGT1, XBP1, RPSA2, PHC3, MYT1, SDHD, KMT5B, AKAP9, MSL1, PHACTR4, ARHGEF28, TCF7L2, PCP4, UXT, S100A11, PERP, TRO, RALGAPB, PPIP5K2, DNPH1, DIP2B, RPS6KA2, SEPTIN9, CCNL2, PLEKHJ1, CADM4, SREK1, MAST1, JAZF1, GCNT1, PLOD2, FSD1, RNF38, SRRM4, EIF4B, FKBP11, TUBA1A, CPT1C, COA3, PPY, SEPTIN6, TMEM130, WASF2, KIAA0319L, AFF3, GRN, SCN3A, RPL14, RHOBTB3, FBXL2, SHMT2, ZNF286A, AGPAT2, ACTB, MYO10, RBM47, TMEM219, SMPD3, MARCKSL1, BIN1, BMPR1A, CDH8, ERO1B, SPEN, VIM, PRKACB, MAML3, HEBP2, NEURL1, TTBK2, DYNLL2, BAZ2B, PIP4K2B, ARID1B, CASR, RPL7A, MRPL18, LSS, ADGRL1, CACNG4, TUBB2B, RYR2, IFT25, RPL15, MTMR9, NSD2, PDCD4, HMGA1, CLTB, RPL8, CCDC184, RPS27A, AGTPBP1, SAT1, RERE, KCTD12, RAB5A, RNF24, SERPINI1, BAIAP3, DUSP8, CDCP1, CYB561, NNAT, PRSS1, CD99, PSMA2, RTN1, KCNJ6, ANXA5, ACVR2B, NCOA3, RGMA, AHDC1, TMEM176B, MIF, HRAS, NF1, COL5A2, CEP89, DNAJB1, NDUFC1, SCG3, SACS, TMED1, SHF, FKBP1A, MTLN, SCD, SBF2, VTN, SLC35F3, GATAD2B, CD320, PRR12, ARIH1, BRD4, NCBP3, GLCCI1, SGIP1, NPM1, YIF1A, BDP1, CBL, SNX7, NCAM2, CDK19, LIMD2, TMEM65, SMURF2, RPS8, ZZZ3, NETO1, ERC1, CLPS, GPBP1, LLGL2, TTYH3, ATF7IP, BRD10, UBE2D2, HPN, RPS6KA6, RPL17, CASP3, RPL31, EEF1B2, FSD1L, PLCXD3, WDR47, MYADM, SERP1, TRA2A, NMRK1, TSPAN1, SF3B5, ARL6IP5, MBNL2, RPL6, YWHAB, RPL23A, PSEN1, PCLO, SAR1A, DCAF7, CTDNEP1, SEC62, PPP2R2B, BPTF, SRGAP3, ATP1A3, SEC61B, CDK6, H1-0, PAPSS1, SURF4, PIANP, HAND2, RPL36A, RAB29, TNRC6C, ZNF91, LZTS3, ARHGAP35, LARP1, PTGER3, KCNK1, NFIB, ENC1, SLC16A12, RANGAP1, MTX2, EVA1B, FUNDC2, SLC37A4, B2M, SCARB2, DMWD, TMEM132A, MICAL3, TTR, LAMTOR5, GNG5, BICD1, CHD2, GRK3, IGF2R, ADISSP, PCNX4, PLCB4, GLTP, NBAS, SYNGR4, GPD1, ELF3, SQLE, UCHL1, APP, GPATCH2L, ANGPT2, ANXA2, SPIN1, NKIRAS2, SPPL3, HIF1A, GRIK2, C14orf132, APC2, MORF4L2, SMIM30, KALRN, NPAS3, SANBR, WASF1, BRAF, VASH1, AK2, DSP, GPRC5C, KIF3A, RPL4, NOS1AP, SCG5, SORCS1, TMEM238, DLC1, CHD7, STAC, ORAI2, BZW2, PNISR, ARL10, ARID4B, COMMD1, ZC3H13, SMARCA4, EEF2, FOXP2, LRRC49, PALM2AKAP2, IGFBP7, TMEM230, ZNF804A, ARPC1B, PLEKHA5, C5orf24, TNFRSF12A, CALB2, CMIP, EVL, EIF3H, CNTN4, LRRC4B, HECTD1, RPS15A, YAF2, RBM8A, ANKS1A, STMN3, CRYZ, CTNNA2, KCNMB2, TIMP1, PYY, GRIK5, SLC3A2, CTSL, STXBP5, CYB5A, LPIN2, PFDN5, DENND6B, TAF11, CHRM3, CASZ1, TOP2B, ARHGAP18, GSTO2, QPCT, ARSD, SCAMP2, C9orf78, PPP2R5B, RPL10A, CTRB2, DYNC1I1, P4HTM, LSAMP, LRPAP1, GPC1, CSNK1A1, GRIA4, ATP5MC2, HAX1, TMEM147, NAV1, ANXA11, NPC2, VAMP8, ACHE, PPFIA2, ZNF83, TSPYL4, TNS3, G6PC2, PCCA, HGSNAT, FURIN, TMBIM6, PPP4R3B, ACSL4, FAM171A1, UTRN, CCP110, SLC7A8, PTBP2, NPTX2, PRRC2B, GADD45G, DPYSL5, UNC5C, PLPP5, ARPC3, SYT1, OGA, DCC, TMX1, SREBF2, ARHGAP24, PLCE1, TMBIM4, HIVEP3, MAN1A2, PTPRA, NRXN1, PIK3R3, ALDH1A1, C20orf96, SH3YL1, IFI6, CAMK2N2, CSNK1G1, FAM241B, EFNA5, PIK3R1, RUFY3, HNRNPA1, TSTD1, CCT5, ANK3, SLC38A4, TAPT1, SH3BGRL, CCNI, ATP13A2, AKR7A2, CHD9, SNN, ACTN1, FKBP2, PSD3, SNRNP70, SH3PXD2A, CDH6, SERF1A, CRYBA2, GON4L, RASSF7, P2RX4, PPIB, KLHL13, NEGR1, TRIM46, SAR1B, THSD7A, LOXL4, NUCKS1, COL6A1, SAMD1, TMEM109, MED13L, PYGB, SCGN, RFX7, CITED2, TLCD3B, TESC, CCDC112, KLHL23, PPL, AP1S2, MYO5A, MACF1, CCDC30, AQP3, OSTC, AGPAT4, NRIP1, COX8A, ELAVL4, RTN4, FGF14, NHERF1, CD82, CBX3, HYCC1, ADGRB3, RPS13, IRX1, ENO1, LASP1, PAK1, TRAPPC5, YPEL3, AMBP, C21orf58, PDIA3, MAPK1IP1L, SLC38A1, CD63, APBB2, ZFP90, FTH1, METRN, PCSK1N, TRIM24, MAP1A, PCBD1, HDGFL3, VAT1L, ABL1, CALCOCO1, APOH, KCNQ5, CNN3, GNS, BACE1, SUCO, NDUFA13, RGS3, ACAA2, AKAP13, HMGCR, BNIP3, ALCAM, AAK1, ISL1, SRGAP1, ATXN1, EIF1AY, ALK, CLIP2, HMGN5, KIAA1549, AASDHPPT, RPL35A, PSMB7, TMEM181, SPOP, EIF4EBP2, SYT13, TRAPPC4, KLC2, ARF3, NALF1, DCBLD2, CEBPG, RPS4X, RPL32, DPP6, FAM171B, PPP1R9A, SDHC, PCDH9, VPS36, NDRG3, CEP126, MARCHF1, SDF2L1, DECR1, PPT1, C1QTNF4, LAMTOR1, CCSER2, SULT4A1, AKIRIN2, SIPA1L3, SEPTIN11, PHOX2B, LRCH2, SEM1, VSTM2L, MPC2, RNF19A, ORMDL2, KRTCAP2, GLG1, PFDN4, TSPAN2, PDLIM7, RHOU, LCORL, ABLIM2, HMGN2, MMP15, SUMF1, DUSP4, AKAP6, RPS6, PARD3, TMTC4, SSX2IP, SERP2, LAPTM4A, INA, SPINT2, IL6R, CBLN1, RSF1, MAP2K6, PAFAH1B1, CTSZ, UBXN2A, PCDH7, LGMN, N4BP2L2, GOLT1A, TBCB, FERMT2, ACTL6B, MDH2, FAP, KCNK16, PIK3CA, CLSTN1, CEP170, PTPRG, RPL24, DEPP1, ATXN10, PJA2, MYL12B, ZNF738, UNC79, TET1, NUDT3, TACC2, WDR82, ARHGAP32, VEGFA, RIMKLA, GSN, EGR4, CRB3, VCAN, ZMYM4, HIGD1A, DTNA, OTULINL, ARF5, SBNO1, SYP, NUPR2, FAM219A, LDB2, SPCS1, DDT, MIDN, RTN2, FMN2, MAPK8IP1, ATP1B1, XYLT1, RPAP2, ARHGEF40, RGS11, GCK, SRRM3, ANKRD17, LPGAT1, MAP3K9, NEUROD1, SBK1, ATP5IF1, GPC2, DNAJC6, UHMK1, SERPINA1, MTPN, MAPK13, GPX3, NENF, CHL1, DNMT3A, RPS9, TOM1L2, MACROD2, EIF3K, NEFM, GRAMD2B, LEO1, TET3, PLXNA2, HIPK3, HNRNPA3, SPON1, MYH14, CELF2, LAMB1, SLIT3, MEGF8, TUBA4A, ZNF395, POLR2E, SLC39A1, MAPT, WDR70, SERINC1, NFIX, BUB3, SCP2, PLP2, RAC3, CDC42EP3, PRKAR1A, DPYSL3, SEC11C, SLC25A5, ARHGAP5, PGM2L1, MGST2, CIAO2B, HINT2, DAP, MICAL1, CD46, NLGN2, AP2B1, PSMB3, DDAH1, ELAPOR1, VKORC1, GLO1, HRK, MAPK6, PPP1R1A, TUBB4A, EHMT1, ENO2, IVD, TPT1, A1CF, SCG2, PIGP, BTBD9, GPR162, ANKRD50, GARNL3, FOXO3, SLC39A6, IER3IP1, FKBP3, MAPK8IP3, MAGI2, MACO1, LGALS3BP, GUK1, CYFIP2, NEFL, SMDT1, TTC28, HSP90AA1, EXT1, ZFP36, GABARAP, SSBP3, MAB21L4, PLS3, SYT4, RPS20, SLC44A5, GLUD1, EPB41L3, PIGU, PRPS2, IRX2, TFF3, FUCA1, HDAC9, REG1A, LRATD1, TRAPPC6B, TMEM61, ACTG1, CSTB, CENPB, COXFA4L3, CTSA, ENAH, MAP4K4, RNF44, FAM174A, RAD1, HSPE1, MLF2, ATP5MJ, LANCL1, VAT1, NUTF2, UQCR11, DNAJB9, LDLRAP1, PGAP4, INS, CLU, KRT19, RGMB, KIFAP3, PPP1R21, ANKRD12, ERGIC1, ETFB, RGS12, CHMP2A, SOX11, ROCK1, AKT3, RPL22, CPEB4, RPS4Y1, CRELD2, SHTN1, ENOX1, HES1, FMNL2, KCNB1, RALGDS, RNF187, TOX, RPS6KA3, ECHS1, GNG3, GNG2, KIF21A, ZFHX2, ATP6V0E1, POU2F2, HS6ST3, DCHS1, FAM162B, FER, CENPV, SMIM26, RND3, SMC3, EFNA3, DLG1, GRIA3, TRAM1, TENT5A, NRXN2, CALCOCO2, PLAAT3, ABHD14B, RPS12, RBBP6, CAMSAP1, RPS7, FLOT1, ARL4C, NUCB2, PLEKHA6, DBNDD1, STAG1, ATP2A3, SHC1, BSG, CDH2, FAM117B, SLTM, BOD1L1, MIA2, SEC63, SSH2, RBMS1, UQCRC1, INPP4A, PAFAH1B3, SH2D3C, UBTD2, YIPF5, TSHZ2, UBL5, BSDC1, THOC5, DLG2, PDK3, MYDGF, EPS8L2, ISLR2, PXDN, FAM20C, NCK2, USP48, MYO3A, HEXA, FAM89B, COX7A2L, FUBP1, LMNA, TOMM5, PHGDH, ZNF292, RPS27L, SEMA3C, LRRN2, TMEM97, AHCYL2, CORO1C, KLF7, FNBP1L, SNX3, MAPRE2, CSNK1D, PRKAR2A, CADPS, WLS, JPH4, CDH1, UBE3A, UQCC5, GTF3C6, SQSTM1, DHRSX, SLC25A39, NDUFB3, PEG10, RXYLT1, CXXC5, ITSN1, SMIM24, RAP2A, UQCRQ, RND2, NACA2, DUSP10, S100A10, ABCD4, AFDN, UBXN7, PTPRS, NDUFB8, MFAP4, GLS, PWWP3A, KRT10, ETFRF1, EGFL7, TMEM59L, MLXIPL, GC, ARGLU1, MORF4L1, PDZD4, IGF1R, PFKFB2, KIF1A, BMPR2, HLA-C, VIP, MICOS10, KCNS3, ARRDC4, B3GAT1, ARL6IP4, CLIC4, EML5, BTG2, IFIH1, ENHO, SIPA1L2, NACA, NCOA7, BAALC, BRSK1, BLTP3B, UBE2E2, RETREG1, ATP2B4, SCN2A, MXI1, ZBTB10, AKR1C1, CFL1, KLF6, HDDC2, DIRAS1, TOP6BL, ZMYM2, TCF20, TFDP2, RAPGEF2, MANF, AUTS2, PDIA6, PLIN3, EXOC6B, HES4, ASCL2, SHISAL2B, TPM4, MTMR4, HSPA5, CIB1, BCL7A, JPT1, PTMS, SSB, EEF1A1, MVB12B, SYT11, RFX6, SDC2, OSBPL8, TPH1, ZSWIM6, HDAC2, CDC42, SEMA6D, STOX2, CHID1, UBE2V2, SLC16A9, CTBP2, FUS, B3GALNT1, TRA2B, TOLLIP, SCN9A, NSG2, DYNC1I2, RPS14, TSPAN5, THY1, PACS1, MAPK8, NUDCD3, GPATCH8, IRGQ, TRIO, CHCHD7, SOX12, SPIRE1, FHL1, RPS3A, ECHDC2, PLIN2, BLOC1S6, PRDX3, SLC4A7, WDR83OS, NR3C1, OCIAD2, DMKN, SPATS2, PDK4, MMP24, EPHX1, TMEM178B, EIF4G3, PLEKHO1, NDUFAF3, FBXW7, KLF12, DDOST, TMEM205, HLA-E, TUSC3, KHDRBS3, LRRC4C, ATP6V1G2, PRDX4, TP53I13, HEXB, ARFGEF3, CBX1, FKBP8, CAMK4, AVL9, FYN, CREB5, RAD23B, PAK2, RPS24, RPS6KL1, EIF4E3, CAB39, REEP1, NREP, AUH, AP1M2, GTF2I, H2AZ2, SRSF4, DYNC1LI2, PRRG2, GDAP1, NACAD, OSBPL9, SERINC3, MBD5, FXYD5, CLDND1, TMEM106C, BAG6, FTO, HLA-A, RB1CC1, RPL36, TAX1BP1, GNAQ, LRRC40, SDC3, ASCL1, EDARADD, CLDN3, UBE2B, LHFPL6, NFKBIA, PLD5, KMT2C, PHACTR1, DUSP16, AHCYL1, CREB1, CD164, ASTN2, LPCAT4, RPS5, FAM13B, KLHL7, RNF115, CFAP20, KDM4B, PRKAR2B, TMEM134, ACADVL, LAMP2, CXADR, RGS4, CALM1, STARD10, TRMT112, CCT6A, RABEP1, KMT2E, PPP2R5C, CUEDC2, RUNX1T1, ERP29, NFASC, KAT6B, PPP2R5E, TMTC2, EPCAM, ALDH9A1, IK, DKK3, BRD3, GDF11, GPX4, RPL13A, DDAH2, TMCC1, RHOBTB1, NTM, ZBTB20, ZNF462, NAA20, ELAPOR2, PTPRN, RBMS3, SET, KCNK17, C1orf122, ABCC8, CFC1, HMGN3, KDELR1, SELENOF, GABBR1, EPB41L1, TMSB15A, CPQ, JAK1, NRG1, ZYG11B, PODXL2, TULP4, MYO9A, AGT, DPYSL2, N4BP2, SCYL2, KIF5C, SYNGR2, DNASE2, HERC1, SLC4A8, SAP18, ATP1A1, ARHGEF7, DNM2, ELAVL2, NLN, DST, ATAT1, DPYSL4, MTDH, ADD3, UBA52, ARHGEF2, OLFM1, KLHDC10, RPL36AL, TXNDC17, GAL, ZNF503, SPRYD3, KDELR2, LY6H, PAX6, FOXO1, SPOCK3, TRIR, GAB2, RAB3B, SVIL, RNF157, BACH2, TMED9, AGAP1, TGFBR1, TRPC4AP, BCAP31, SOX4, TMED10, MARCKS, TMEM108, ARID1A, POLR2L, P4HB, ATL1, IMPA2, RALA, TXNDC16, CADM2, DNAJC3, SV2A, RPS15, KCNIP4, PA2G4, HSPD1, NFIC, PTMA, NIPA1, PPP2R1A, MLLT3, SIL1, PLK2, SYTL1, SPTSSB, CLTC, AKAP12, RAB25, CHGB, EFNB3, AP1M1, ENPP2, PDCL, COX14, KLHL24, ITGB1, RNF150, MTURN, TMEM256, ZYX, DDC, ZNF677, DHX15, MAP7D1, SERPINB1, COPZ1, DPM3, SLC18A1, SMARCAD1, TZMP1, SCN3B

Column: 12864_2024_10013_MOESM3_ESM.xlsx-Core_Endocrine_Cell_Identity-Unnamed_1
Genes (28): FXYD2, AP3B1, ASB9, DLK1, IAPP, CDKN1C, HADH, ASCL2, SLC30A8, CADM1, INS, PPDPF, PDX1, NKX6-1, PCSK1, ROBO2, RBP4, OCIAD2, PARVB, EDARADD, ENO1, EEF1B2, MEAF6, HPCA, PLCXD3, XBP1, TMEM132A, C1QL1

Column: 12864_2024_10013_MOESM3_ESM.xlsx-Core_Endocrine_Cell_Identity-Unnamed_2
Genes (6): INS, DLK1, HADH, PDX1, IAPP, PCSK1

Column: 12864_2024_10013_MOESM3_ESM.xlsx-Core_Endocrine_Cell_Identity-Unnamed_4
Genes (58): GCG, CD99, TUSC3, ITM2B, SPATS2L, KCTD12, RGS4, ITGB1, PLK2, CD164, BCAM, MOB1B, ARX, ELL2, SCG5, CLU, CAPZB, SPINK1, PDK3, CST3, GCNT1, NENF, PLIN3, GLS, LTBP3, F10, SPOCK3, CHID1, EMC10, DPP4, GPC6, SSR4, LRPAP1, PDE3B, SLC3A2, CHGB, NUCB1, DPP7, HSD11B1L, KCNH6, IRX2, CRYBA2, PLD3, SPINT2, PDK4, SLC7A8, SERPINE2, SSX2IP, ALDH1A1, SDC2, TTR, KIF12, ELAPOR1, GRIA3, NAA20, GC, BSG, SLC7A2

Column: 12864_2024_10013_MOESM3_ESM.xlsx-Core_Endocrine_Cell_Identity-Unnamed_5
Genes (31): ARX, GC, SERPINE2, LRPAP1, SPINT2, CLU, SSR4, GCG, PLIN3, SLC7A2, TTR, ALDH1A1, PLD3, BSG, DPP7, MOB1B, NENF, DPP4, KIF12, SCG5, BCAM, IRX2, PLK2, KCTD12, F10, CHID1, NUCB1, SPOCK3, SDC2, PDK4, GLS

Column: 12864_2024_10013_MOESM3_ESM.xlsx-Core_Endocrine_Cell_Identity-Unnamed_7
Genes (10): LY6H, ACSL1, SEC11C, SAMD5, SST, AMIGO2, TSHZ2, HHEX, DLL1, LEPR

Column: 12864_2024_10013_MOESM3_ESM.xlsx-Core_Endocrine_Cell_Identity-Unnamed_8
Genes (5): SST, HHEX, LEPR, SEC11C, TSHZ2

Column: 12864_2024_10013_MOESM3_ESM.xlsx-Core_Endocrine_Cell_Identity-Unnamed_10
Genes (35): LCORL, ARHGAP18, JAK1, EVL, TPH1, GAPDH, SELENOW, TAX1BP1, PARP1, COL5A2, DNAJC12, RPS3, RPL13, PLAC8, LMX1A, CD24, PRPS2, TPI1, IGFBP5, ENO2, CBLN1, STC1, PDCD4, CHGA, S100A6, PITHD1, RAB3B, UBB, DDC, FEV, SYT13, FARP1, HIF1A, BCAT2, QPCT

Column: 12864_2024_10013_MOESM3_ESM.xlsx-Core_Endocrine_Cell_Identity-Unnamed_11
Genes (27): PARP1, TAX1BP1, TPH1, DDC, BCAT2, HIF1A, CHGA, LCORL, SYT13, IGFBP5, CBLN1, JAK1, SELENOW, PITHD1, CD24, GAPDH, FEV, FARP1, EVL, RAB3B, S100A6, PLAC8, ARHGAP18, ENO2, COL5A2, DNAJC12, LMX1A

Column: 12864_2024_10013_MOESM4_ESM.xlsx-Beta_DEGs-Unnamed_1
Genes (293): NACA, VTN, BMERB1, P3H1, MET, COQ8B, LRATD1, B3GAT3, ARF5, LENG8, ZC3H11A, NECAB2, SERPINA1, NRDC, UTP11, ACADS, PBXIP1, NSG1, TCAF1, VEGFB, UQCC3, UBE2M, CYBC1, RNF7, PRR4, KYAT3, LIMS1, MIGA1, NDUFAB1, PRELID3B, DCDC1, MTLN, MTREX, SDC2, GSTO1, ALDOA, PCNX2, NSMCE3, TZMP1, PLS3, KCNK16, FAM234A, CFAP410, H2AC6, S100A13, SPOCK3, KLHDC8B, PPP4R3B, NLRP1, RALYL, TAMALIN, CD81, TUBA4A, CFAP97, SIL1, RAD50, DCPH1, RPS17, TSTD1, RIDA, PTPRS, C1orf50, ATP5IF1, TGFBR3L, MSRB2, CFAP65, SLC16A9, TMEM130, MICOS13, INTS11, RBP4, GPX1, LSM6, NCBP2AS2, RAMAC, CCS, TIMP1, NENF, GAREM1, GCN1, MYDGF, DAD1, PLAAT3, EEF1A2, PLD3, HSPE1, BCAM, SPAG16, PATJ, MRPL28, RRAS, GNG5, PCNX4, MKKS, RXYLT1, PLIN3, FOS, DPP7, NDUFA12, SAP18, CFD, INTS3, CHGB, RCC1L, TCN2, P3H4, FAAP20, ARPC1B, BEX2, MVD, BORCS8, WASHC4, TXNDC17, NAPRT, QPCT, GAP43, MRLN, AMT, NPTX2, GCG, BEX4, HEXD, MMP24OS, IFT25, P3H3, PCSK1N, PAXX, ALDH1A1, PPP2R3B, WASHC3, ERO1B, NRXN1, MTERF4, FBXO2, ATP5PF, PSMD8, PLPPR2, C21orf58, FMC1-LUC7L2, ATP5MJ, COX14, ID1, AP2S1, HINT2, C1QTNF4, KIFBP, JUND, DRAP1, WAPL, DHRS2, ETFRF1, MIF, WDR83OS, SELENOI, SHTN1, SLC71A1, TOGARAM1, SLC2A4RG, DMAC2, CEP126, MCUB, GPAT4, JUNB, PRMT1, KMT5B, MTERF2, LGALS2, BTG2, ATG9A, ECI2, PKIB, BORCS7, PRDX4, CARD19, MED16, RBIS, ARFGEF3, MAGED2, MMUT, ADGRV1, SRPRA, SEC11C, ADGRG1, EGR1, NPW, TENT5C, MAB21L4, FCGRT, ISYNA1, CXCL1, LRRTM4, PIP4P2, DIPK1B, GNAS, BLVRB, HPF1, TMED1, TXNDC12, GC, FDPS, MYL12B, PHPT1, MGST3, CIBAR1, TMBIM4, CLU, COXFA4L3, HACD1, SNRPD3, SNU13, IAPP, ATP5MC2, COPE, HMGN2, APOC3, NAXD, NUP58, RMP64, ADAMTS6, GCHFR, C1QL1, SVBP, H1-2, TAF10, PDRG1, SUPT4H1, SERTM2, TTR, EVA1B, EGR4, MATR3, CFAP36, NUCB1, GRK2, GON7, CTSD, ADA2, FTCD, HDGFL3, TMEM238, ERO1A, SDHAF3, HACD3, ERBIN, ITM2C, S100A10, ATP6V0E1, HDGFL2, HACD2, SARAF, EGLN2, FKBP2, PEG10, CFAP20, RAB32, CYSTM1, PNMA8A, PDCD6, F10, SSR4, INS, PLPP5, IDI1, UGT2B7, TMPRSS6, ADGRL1, SELENOP, OSTC, UFD1, AGO2, HMGCS1, PFDN5, DDT, GRK3, SMIM30, FAM241B, PPP4R3A, PTPRN, SHC2, MORN2, VIM, PLPPR5, KRT10, SLF2, PCNX1, SCG2, HOPX, S100A11, SH3BGRL, METRN, NIT2, CCND2, DISP3
